Paper: PMC3840702 (part 6 of 6)
Source: Rummagene, which extracts columns of genes from supplementary tables. Genes are given as human symbols even where the study used another organism, and not in the table's order.

Column: path0231-0063-sd14.xls-C_E-Unnamed_1
Caption: Detailed results of pairwise comparisons of differentially expressed gene between subtypes
Genes (1817): A1CF, A2M, ABAT, ABCC3, ABCC6, ABHD10, ABHD3, ABI3BP, ABLIM1, ABLIM2, ACACB, ACE2, ACER3, ACKR3, ACOX1, ACSF2, ACSL4, ACSL5, ACSS1, ACSS2, ACTA2, ACTG2, ACTR2, ACTR6, ACVR1B, ACVRL1, ADAM10, ADAM12, ADAM19, ADAM28, ADAMTS1, ADAMTS12, ADAMTS2, ADAMTS9, ADCY3, ADD3, ADGRF5, ADGRG1, ADGRL4, ADH6, ADM, ADNP, ADTRP, AEBP1, AGMAT, AGO2, AGR2, AGR3, AGT, AHCY, AHCYL2, AIF1L, AIFM1, AIFM3, AK2, AK3, AKAP1, AKAP11, AKAP12, AKR1C2, AKR1C3, ALAS1, ALCAM, ALDH1A1, ALDH1A3, ALDH3A2, ALDOB, ALKBH5, ALOX5, AMIGO2, AMOTL1, AMOTL2, ANG, ANK2, ANKH, ANKRD10, ANKRD12, ANKRD22, ANKRD27, ANKRD37, ANLN, ANO1, ANO9, ANP32E, ANTXR1, ANTXR2, ANXA1, ANXA13, ANXA6, AOAH, AOC3, AP1AR, AP1S2, APBB2, APCDD1, APOD, APOE, APOL1, APOL2, APOL3, APOL6, APOLD1, APOOL, APPBP2, ARAP2, ARAP3, ARF6, ARFGAP3, ARFGEF1, ARFGEF2, ARHGAP29, ARHGAP32, ARHGAP44, ARHGAP5, ARHGEF28, ARHGEF7, ARID3A, ARL1, ARMCX3, ARMCX5, ARPP19, ARSL, ASAH1, ASAP1, ASB9, ASCL2, ASPH, ASPHD2, ASPN, ASRGL1, ASS1, ASXL1, ATL3, ATP10B, ATP11A, ATP11C, ATP13A3, ATP1B1, ATP2A3, ATP2B1, ATP2B4, ATP6V1C1, ATP7B, ATP8B2, ATP9A, ATR, ATRX, AURKA, AUTS2, AVL9, AXIN2, AZGP1, AZIN1, B3GNT7, BACE2, BAG2, BASP1, BCAS1, BCL11A, BCL11B, BCL2L1, BCL6, BDH2, BEX2, BEX3, BEX4, BIK, BIRC3, BIVM, BKGD, BLNK, BMP2, BMPR2, BNC2, BNIP3L, BOC, BORA, BPNT1, BRCC3, BTG3, BTN3A2, BTN3A3, BTNL9, BUB1, BUB1B, C12orf57, C1QA, C1QB, C1R, C1S, C1orf116, C1orf21, C1orf56, C2orf72, C3, C7, CA12, CA9, CAB39L, CACNA1D, CACYBP, CADM1, CALD1, CALU, CAMK1D, CAMK2D, CAMK2N1, CAP2, CAPN7, CAPRIN1, CAPZA2, CARD16, CASK, CASP4, CASQ2, CASZ1, CAV1, CBFA2T2, CBR3, CBX3, CBX5, CCDC183, CCDC3, CCDC80, CCDC85B, CCDC92, CCL11, CCL18, CCL2, CCL20, CCL8, CCN1, CCN2, CCNA2, CCNB1, CCNB2, CCNG2, CCNO, CD209, CD248, CD44, CD55, CD74, CD9, CD93, CDC14B, CDC16, CDC42EP3, CDC42EP5, CDC50A, CDC50B, CDC6, CDCA7, CDH1, CDH11, CDH17, CDHR1, CDK12, CDK7, CDKN1A, CDKN3, CDX2, CEACAM1, CEACAM5, CEACAM6, CEBPB, CEL, CELF2, CEMIP, CEMIP2, CENPE, CENPK, CENPN, CENPU, CENPV, CEP15, CEP192, CEP41, CEP55, CEP68, CEP78, CERS6, CFAP263, CFAP68, CFD, CFL2, CFTR, CGNL1, CGREF1, CH25H, CHCHD7, CHD7, CHDH, CHFR, CHI3L1, CHKA, CHLSN, CHMP4B, CHN2, CHP2, CHPT1, CHRDL1, CHRM3, CIBAR1, CILP, CKAP2, CKAP4, CKB, CLCA1, CLCN2, CLCN5, CLDN1, CLDN11, CLDN15, CLDN2, CLDN3, CLIC4, CMAS, CMBL, CMPK2, CNN1, CNN3, CNOT1, CNOT8, CNRIP1, COBL, COBLL1, COG3, COG6, COL10A1, COL11A1, COL12A1, COL14A1, COL15A1, COL1A1, COL1A2, COL27A1, COL3A1, COL4A1, COL4A2, COL5A1, COL5A2, COL6A2, COL6A3, COL8A1, COL8A2, COL9A3, COP1, COQ2, COTL1, CPAP, CPE, CPNE3, CPNE8, CPXM2, CREB3L1, CREBZF, CRIP1, CRLS1, CRNKL1, CRTAP, CRYAB, CRYL1, CSE1L, CSGALNACT1, CSGALNACT2, CSNK2A1, CSRP1, CST1, CST3, CSTF1, CSTF3, CTHRC1, CTNND1, CTSE, CTSH, CTSK, CTSV, CTTNBP2, CUL4A, CUL4B, CUX1, CXADR, CXCL10, CXCL11, CXCL12, CXCL14, CXCL5, CXCL9, CXCR4, CXXC5, CYB5B, CYBRD1, CYP2B6, CYP2S1, CYP39A1, CYP4F2, CYP4F3, CYSTM1, CYTH2, DAAM1, DAB2, DACH1, DAPP1, DARS1, DCAF13, DCAF17, DCHS1, DCN, DCUN1D1, DDC, DDHD2, DDR2, DDX17, DDX27, DDX3Y, DEFA5, DEPDC1, DEPDC1B, DES, DGAT2, DGKQ, DHCR7, DHFR, DHRS11, DHRS9, DIAPH2, DICER1, DIDO1, DIP2C, DIPK1A, DIS3, DKC1, DKK3, DLC1, DLG1, DLG3, DLL1, DMAC1, DMBT1, DMD, DMXL2, DNAJA2, DNAJB6, DNAJC15, DNTTIP1, DOCK11, DOK3, DPEP1, DPM1, DPP4, DPT, DPY19L3, DPYSL2, DPYSL3, DQX1, DSC2, DSG2, DST, DTL, DUS4L, DUSP1, DUSP16, DUSP4, DUSP6, DVL3, DYNC2LI1, E2F5, EBAG9, EBP, EBPL, ECI2, ECM2, ECT2, EDIL3, EDN1, EDNRA, EDNRB, EEA1, EFEMP1, EFEMP2, EFNA1, EFNA3, EFNA4, EFNB2, EGLN3, EGR1, EHF, EIF2S2, EIF5A, EIF6, ELAPOR1, ELF1, ELN, ELOVL5, ELOVL6, ELOVL7, EML4, EMP1, ENAH, ENGASE, ENO1, ENO2, ENOSF1, ENPP3, ENTPD1, ENTPD6, EPAS1, EPB41L1, EPB41L4B, EPB41L5, EPDR1, EPHB2, EPM2AIP1, ERAP2, EREG, ERMP1, ERO1A, ERP27, ETFA, ETNK1, ETS2, ETV4, EVPL, EXPH5, EZH2, EZR, F2RL1, F2RL2, FA2H, FAABTP, FABP4, FABP6, FADS1, FAH, FAM107A, FAM107B, FAM169A, FAM171A1, FAM221A, FAM3B, FAM3D, FANCD2, FANCF, FANCI, FAP, FARP1, FAT1, FBLN1, FBLN5, FBN1, FBXL16, FBXO45, FBXO6, FCGRT, FDXR, FEN1, FERMT1, FERMT2, FGF18, FGFBP1, FGFR3, FGGY, FHDC1, FHL1, FIBIN, FIGNL1, FILIP1L, FKBP10, FLNA, FLNB, FMOD, FMR1, FN1, FNBP1, FNBP4, FNDC1, FNDC3A, FNDC3B, FNIP1, FOCAD, FOXA1, FOXF1, FOXF2, FOXM1, FOXN3, FOXQ1, FRAS1, FREM1, FRMD4A, FRY, FRYL, FRZB, FSCN1, FSTL1, FUCA1, FUOM, FUT8, FXYD6, FYN, FZD1, FZD7, GAB1, GABRE, GADD45B, GALNT1, GALNT5, GALNT6, GART, GAS7, GASK1B, GATAD1, GBP1, GBP2, GBP3, GCNT3, GDA, GDE1, GEM, GEMIN4, GFM2, GFPT2, GGH, GGT7, GINS1, GJA1, GJB1, GJB2, GK, GLCE, GLI3, GLIPR1, GLOD4, GLRX, GLS, GLT8D2, GMDS, GNAQ, GNAS, GNE, GNG11, GNG4, GOLIM4, GOLM1, GPALPP1, GPC4, GPHN, GPI, GPM6B, GPR15LG, GPR160, GPR39, GPRASP2, GPSM2, GPX7, GREM1, GRIN2D, GRM8, GRSF1, GRTP1, GSDMB, GSDME, GSE1, GSKIP, GSR, GSTO2, GTF2E2, GTF2IRD1, GTF3A, GUCY1A1, GUCY2C, GXYLT2, GYG2, H1-0, H2AC6, H2AJ, H2AX, HAPSTR1, HAVCR2, HBB, HDGFL3, HEATR5A, HENMT1, HEPH, HES4, HEXIM1, HEYL, HGD, HIBADH, HIC2, HILPDA, HJURP, HK2, HLA-DMB, HLA-DPA1, HLA-DRA, HMGB1, HMGCS2, HNF4A, HNF4G, HNMT, HNRNPH2, HOOK3, HOPX, HOXA13, HOXA7, HOXB6, HOXB9, HOXC6, HOXD10, HPGD, HSD11B1, HSD17B6, HSDL2, HSP90AA1, HSP90B1, HSPA1A, HSPA4, HSPA9, HSPB6, HSPE1, HSPH1, HTRA1, IAH1, ICA1, ID1, ID3, ID4, IDO1, IDS, IER5, IFI16, IFI30, IFI44, IFI6, IFIH1, IFIT2, IFIT3, IFIT5, IFITM1, IFRD1, IFT74, IGF1, IGF1R, IGF2BP3, IGFBP3, IGFBP4, IGFBP5, IGFBP7, IHH, IKZF1, IL17RB, IL1B, IL1R1, IL1R2, IL20RA, IL22RA1, IL2RG, IL6, ILDR1, IMPA1, IMPA2, INHBA, INO80D, INSIG1, INTS6, IP6K2, IPO4, IPO5, IQGAP2, IQGAP3, IRAG1, IRAK1, IRF1, IRF2BP2, IRF7, IRS2, ISG15, ISLR, ISM1, ISX, ITCH, ITGA2, ITGA7, ITGAV, ITGB1, ITGB5, ITGBL1, ITIH5, ITPKA, ITPR2, ITPRIPL2, IYD, JADE3, JAM2, JAM3, JUN, JUP, KANK1, KANK2, KANSL1L, KATNAL1, KBTBD2, KCNH2, KCNK1, KCNK5, KCNMB1, KCNMB4, KCNQ4, KCTD3, KCTD6, KDELR3, KDM1B, KHDC4, KIAA1217, KIF11, KIF13A, KIF13B, KIF23, KIF26A, KIF5B, KIN, KIRREL1, KLF10, KLF7, KLHDC10, KLHL23, KLHL24, KLHL3, KLHL5, KLK1, KLK10, KMT2C, KMT2E, KNTC1, KPNA3, KRCC1, KRT20, KRT23, KRT8, L3MBTL1, LACC1, LACTB, LACTB2, LAMA3, LAMA4, LAMB1, LAMP2, LAPTM4B, LARP1B, LARP4B, LARP6, LARS2, LATS2, LBH, LBR, LCN2, LDB2, LDLRAD3, LEF1, LEFTY1, LGALS1, LGALS3, LGMN, LGR4, LGR5, LIMA1, LIPH, LLPH, LMAN1, LMBR1, LMCD1, LMNB2, LMO4, LMOD1, LOXL1, LOXL2, LPAR1, LPCAT1, LPCAT2, LPIN1, LPL, LRATD1, LRIF1, LRIG1, LRP11, LRP4, LRRC15, LRRC19, LRRFIP1, LSP1, LTBP1, LTBP2, LTN1, LUM, LY6E, LY75, LYPLA1, LYST, LYZ, LZTFL1, MAB21L2, MACC1, MAD2L1, MAF, MAGEH1, MALL, MAN1C1, MANSC1, MAP1B, MAP3K20, MAP3K5, MAP7D2, MAP9, MAPK13, MAPKAP1, MAPRE1, MASTL, MATR3, MAVS, MAX, MBNL2, MCAM, MCF2L, MCM4, MCM6, MCM8, MCTP2, MCUB, MCUR1, MDFIC, MDK, MDM2, MDM4, ME1, ME2, MECOM, MED1, MED14, MEDAG, MEF2C, MEIS1, MEIS2, MELK, MEP1A, MEST, MEX3D, MFAP4, MFAP5, MFSD2A, MGP, MGST1, MICAL2, MICAL3, MICB, MICU2, MID1, MIER3, MIMS1, MIMS2, MITF, MKKS, MLLT3, MLPH, MMP11, MMP12, MMP14, MMP2, MMP28, MMP3, MN1, MOGAT3, MORC4, MORF4L2, MOXD1, MPC2, MPP7, MRE11, MRPS23, MRPS25, MRPS31, MSLN, MSN, MSRB3, MT1E, MT1F, MT1G, MT1M, MT1X, MTARC2, MTDH, MTG2, MTR, MTRF1, MTURN, MTUS1, MUC1, MUC12, MUC17, MUC2, MUC20, MUC4, MUC5B, MX1, MXD1, MXRA5, MYADM, MYB, MYC, MYEF2, MYEOV, MYH10, MYH11, MYL6B, MYL9, MYLK, MYO1D, MYO5B, MYO5C, MYO7B, MYOCD, MYOF, MYRF, MYRIP, N4BP2L2, NAB1, NABP1, NAMPT, NANS, NAP1L1, NCAPD2, NCAPG, NCBP2, NCOA2, NCOA5, NCOR1, NDC1, NDFIP2, NDN, NDRG1, NDRG3, NDUFAF6, NDUFS1, NEBL, NEK2, NEK3, NELFCD, NETO2, NEU1, NEURL1B, NFAT5, NFE2L2, NFE2L3, NFIB, NFIC, NGEF, NHLRC3, NID1, NID2, NIFK, NINL, NIP7, NIPAL2, NKAP, NKD2, NKX2-3, NLN, NLRC3, NLRC5, NOL4L, NONO, NOS2, NOX1, NPNT, NPR3, NPTX2, NR1D2, NR1I2, NR3C2, NRBP2, NREP, NRP2, NSD2, NT5DC1, NT5E, NTM, NTRK2, NUAK1, NUBPL, NUCB2, NUDT4, NUDT7, NUFIP1, NUSAP1, NXPE1, NXPE4, NXT1, OAS1, OAS2, OAS3, OGFOD3, OGT, OPA1, OSBPL3, OSBPL8, OSER1, OSGEPL1, OSTM1, OTUD6B, OTULINL, OXR1, P4HA1, PABPC1L, PAICS, PAIP1, PALD1, PALLD, PAN3, PANK1, PAPSS2, PARD6B, PARP14, PARP9, PARVA, PBLD, PBX1, PCBP2, PCDH18, PCID2, PCK1, PCLO, PCMTD2, PCNX4, PCP4, PCSK9, PCYOX1, PDCD4, PDE4D, PDGFA, PDGFC, PDGFRA, PDGFRB, PDK1, PDK4, PDLIM2, PDLIM3, PDLIM4, PDP1, PDPN, PDS5B, PDZD8, PDZRN3, PELI2, PERP, PEX1, PFN2, PGAP1, PGAP4, PGGT1B, PGM2, PGRMC1, PHACTR2, PHB1, PHF20, PHF20L1, PHKB, PHLDA1, PHLPP1, PHOSPHO2, PHYH, PI15, PIAS3, PIBF1, PICALM, PIGR, PIGW, PIGZ, PIK3AP1, PIK3C2A, PIK3CA, PILRB, PITPNC1, PIWIL4, PKIA, PKIB, PKP2, PLA1A, PLA2G10, PLA2G2A, PLAAT4, PLAC8, PLAGL1, PLAGL2, PLAT, PLBD1, PLCB1, PLCB4, PLEK2, PLEKHA2, PLEKHA5, PLEKHA6, PLEKHB1, PLEKHB2, PLEKHF2, PLEKHH1, PLEKHS1, PLK1, PLK2, PLK4, PLLP, PLN, PLOD2, PLOD3, PLPP1, PLPP5, PLPP6, PLS3, PLTP, PM20D2, PMEPA1, PMP22, PNISR, PNKD, PNLIPRP2, PNMA2, PNPLA4, POF1B, POFUT1, POGK, POLR1D, POLR1F, POMP, POSTN, PPA2, PPIA, PPM1H, PPP1R11, PPP1R14C, PPP1R14D, PPP1R3D, PPP1R9A, PRAG1, PRAP1, PRC1, PRDX5, PRELID3B, PRELP, PRICKLE1, PRKACB, PRKCI, PRKX, PRLR, PRMT3, PRMT5, PRNP, PROM2, PROS1, PROSER1, PROX1, PRP4K, PRPF38B, PRPS2, PRR15, PRR5L, PRRC2C, PRRX1, PRSS23, PRSS8, PRUNE2, PRXL2A, PSAP, PSAT1, PSME3, PSMF1, PSMG1, PTAFR, PTBP3, PTCD3, PTGR3, PTP4A3, PTPN12, PTPRA, PTPRB, PTPRD, PTPRF, PTPRO, PTPRR, PTTG1, PUDP, PURB, PUS7, PYGB, QDPR, QKI, QPCT, QPRT, RAB11A, RAB11FIP2, RAB11FIP3, RAB11FIP4, RAB22A, RAB23, RAB27B, RAB31, RAB3IP, RAB40B, RAB5IF, RAC2, RACGAP1, RAI14, RAI2, RALGAPA1, RALGAPA2, RALGAPB, RALY, RAMP1, RANBP9, RAP1GAP, RAP2A, RAP2C, RAPGEF5, RARRES1, RASA1, RASEF, RASGRF2, RASSF6, RASSF8, RAVER2, RBBP6, RBCK1, RBM15, RBM25, RBM26, RBM39, RBM41, RBM47, RBMS1, RBMS3, RBMX, RBP1, RBPMS, RCAN1, RCAN2, RCBTB1, RCN3, RCOR1, RDH11, RDX, REG1A, REG1B, REG4, REPIN1, REPS2, RETREG1, RFLNB, RGCC, RGMA, RGS16, RGS5, RHBDL2, RHEB, RHOB, RHOF, RHOJ, RHOQ, RHPN2, RIDA, RIGI, RILPL2, RIN2, RIOK3, RIT1, RMND5A, RNASE1, RNASE4, RNF114, RNF145, RNF146, RNF43, RNF6, RNLS, ROBO1, ROMO1, RPA1, RPE, RPL22L1, RPL31, RPRD1A, RPS21, RPS27L, RPS4Y1, RPS6KA3, RRAGD, RRBP1, RRM2, RRM2B, RSL1D1, RSPRY1, RSRP1, RTL8A, RTN4, RUBCNL, RUNX1, RUNX2, RUVBL2, S100A4, S100P, SAMD12, SAMD5, SAMD9, SAMD9L, SAP18, SAP30, SATB1, SATB2, SBF2, SBSPON, SCD, SCG5, SCIN, SCML1, SCNN1B, SCRN1, SDC2, SDCBP2, SDR16C5, SEC23B, SEC62, SECTM1, SEH1L, SELENBP1, SEMA3A, SEMA3C, SEMA5A, SEPTIN9, SERINC1, SERINC3, SERP2, SERPINB1, SERPINB5, SERPINE2, SERPINF1, SESN1, SETBP1, SFN, SFR1, SFRP1, SFRP2, SFRP4, SGMS1, SGMS2, SGPP1, SGPP2, SH3BGRL, SH3BGRL2, SH3BP4, SHH, SIGLEC1, SIK3, SINHCAF, SKA2, SKAP2, SLAMF8, SLBP, SLC11A2, SLC16A14, SLC16A9, SLC17A9, SLC19A2, SLC1A4, SLC22A3, SLC25A13, SLC25A36, SLC25A37, SLC25A43, SLC26A2, SLC26A3, SLC35D3, SLC38A1, SLC39A10, SLC39A8, SLC43A3, SLC46A3, SLC4A11, SLC5A3, SLC5A6, SLC6A14, SLC6A6, SLC6A8, SLC7A1, SLC7A11, SLC7A6, SLC7A8, SLCO1B3, SLCO3A1, SLIT2, SLIT3, SMAD7, SMAGP, SMARCA1, SMC2, SMCHD1, SMCO4, SMG1, SMOC2, SNAI2, SNTB1, SNTB2, SOAT1, SOCS3, SOCS5, SORBS1, SORBS2, SORL1, SOX4, SOX9, SP1, SP100, SP110, SP140L, SPAG1, SPAG16, SPAG5, SPARC, SPATA13, SPATA2, SPIN1, SPINK1, SPINK4, SPINT1, SPIRE2, SPOCK1, SPON1, SPRED1, SPSB1, SPTLC2, SQLE, SQOR, SRD5A3, SRI, SRPK1, SRPX2, SRSF1, SRSF11, SRSF3, SSPN, ST13, ST6GAL1, ST6GALNAC1, STAG2, STAT1, STC2, STIL, STK17A, STK35, STK38L, STK4, STMN3, STRBP, STRN3, STS, STT3B, STX16, STX2, STYK1, SUB1, SUCLA2, SULF1, SULF2, SULT1A1, SULT1C2, SUPT20H, SUPT7L, SVIL, SYK, SYNJ2, SYNM, SYNPO2, SYT13, TAF15, TAF9B, TAFA5, TAGLN, TAOK1, TAP1, TAP2, TASOR, TBC1D4, TBC1D9, TBX3, TC2N, TCEA3, TCEAL4, TCEAL9, TCERG1, TCF12, TCF4, TCFL5, TDP2, TEAD2, TENT5C, TFAP2A, TFCP2L1, TGFB3, TGFBI, TGFBR1, TGFBR2, TGFBR3, TGOLN2, THBS1, THBS2, THBS4, THNSL2, TIGD1, TIMP2, TIMP3, TINAG, TJP3, TK1, TLCD3A, TLCD4, TM6SF1, TM7SF3, TM9SF2, TMC8, TMCC1, TMED4, TMED5, TMEM106B, TMEM119, TMEM123, TMEM168, TMEM176A, TMEM176B, TMEM200A, TMEM230, TMEM267, TMEM37, TMEM47, TMEM54, TMEM63A, TMEM64, TMEM69, TMEM97, TMOD3, TMPO, TMPRSS3, TMT1A, TMTC1, TMTC4, TNC, TNFAIP3, TNFAIP6, TNFAIP8, TNFRSF10B, TNFRSF11A, TNFSF10, TNFSF13B, TNIK, TNNC2, TNS1, TNS4, TOB1, TOGARAM1, TOMM34, TOMM70, TOP1, TOX3, TP53INP2, TP53RK, TPBG, TPD52, TPM1, TPM4, TPP2, TPSAB1, TPX2, TRAF5, TRAK2, TRAPPC2, TRIB2, TRIB3, TRIM2, TRIM22, TRIM29, TRIM33, TRIM36, TRIM4, TRIP13, TRMT6, TRPM6, TSC22D1, TSHZ1, TSHZ2, TSHZ3, TSPAN1, TSPAN13, TSPAN2, TSPAN6, TSPAN8, TSPYL4, TTC14, TTC3, TUBB2A, TUBB6, TUFT1, TWIST1, TXLNG, TXNIP, TYMS, UBE2C, UBE2G1, UBR5, UCHL3, UEVLD, UFM1, UGCG, UHRF1, UNC5B, UNC5CL, UPF3A, UPP1, UQCC1, URI1, USH1C, USP34, USP6NL, USPL1, UTP25, UTP4, VANGL1, VANGL2, VAV3, VCAM1, VCAN, VDR, VEGFA, VIL1, VILL, VIM, VIP, VIPR1, VPS13B, VPS37A, VSIG2, VSNL1, VWA8, WBP4, WDR72, WDR77, WFDC1, WNK2, WNK4, WNT5A, WWC3, WWP1, WWTR1, XAF1, XIAP, XPNPEP2, XPO7, YAE1, YAP1, YTHDF1, YWHAB, ZBTB10, ZBTB20, ZBTB38, ZBTB44, ZC3H12A, ZC3H12C, ZC3H13, ZCCHC10, ZCCHC24, ZCCHC7, ZDHHC11, ZDHHC2, ZDHHC23, ZDHHC9, ZEB1, ZEB2, ZFAND1, ZFPM2, ZFR, ZG16B, ZHX1, ZIC2, ZKSCAN1, ZMAT1, ZMYM2, ZNF117, ZNF207, ZNF232, ZNF260, ZNF275, ZNF423, ZNF493, ZNF503, ZNF518B, ZNF521, ZNF559, ZNF614, ZNF618, ZNF638, ZNF644, ZNF655, ZNF697, ZNF703, ZNF75A, ZNF814, ZNF827, ZNF862, ZNRF3, ZSCAN18, ZWINT, ZYG11B, ZZEF1

Column: path0231-0063-sd14.xls-D_E-Unnamed_1
Caption: Detailed results of pairwise comparisons of differentially expressed gene between subtypes
Genes (1955): A1CF, A2M, AADAT, AASDH, ABAT, ABCB10, ABCC6, ABCD3, ABCE1, ABHD10, ABI3BP, ABLIM2, ACACB, ACAT1, ACBD3, ACE2, ACKR1, ACOX1, ACP1, ACSL3, ACSL4, ACSL5, ACSM3, ACSS1, ACSS2, ACTA2, ACTG2, ACTR2, ACTR6, ACVR1B, ADA2, ADAM10, ADAM19, ADAM28, ADAM9, ADARB1, ADCY3, ADD3, ADGRA3, ADGRG1, ADK, ADM, ADNP, ADORA2B, ADRA2A, ADTRP, AEBP1, AFF4, AFG2B, AGA, AGMAT, AGO2, AGPAT5, AGR3, AHCY, AHNAK2, AIF1L, AIFM1, AIFM3, AIMP1, AK3, AKAP1, AKAP12, AKIRIN1, AKR1C1, ALAS1, ALCAM, ALDH1A1, ALDH1A3, ALDH4A1, ALOX5, AMD1, AMMECR1, AMOTL1, AMOTL2, ANAPC7, ANGEL2, ANGPTL2, ANK2, ANKH, ANKRD10, ANKRD12, ANKRD16, ANKRD22, ANKRD27, ANLN, ANO1, ANO9, ANTXR2, ANXA1, ANXA13, ANXA4, ANXA6, AOAH, AOC3, AOPEP, AP1AR, AP1S2, APBB2, APCDD1, API5, APOBEC3B, APOD, APOE, APOL1, APOL2, APOL3, APOLD1, APOOL, APPL1, AQP9, ARAP3, ARF4, ARF6, ARFGAP3, ARFGEF1, ARFGEF2, ARFGEF3, ARHGAP18, ARHGAP29, ARHGAP32, ARHGAP44, ARHGAP6, ARHGDIA, ARHGEF10, ARID1A, ARID3A, ARLN, ARMCX3, ARMCX5, ARSL, ASAH1, ASB9, ASCL2, ASNS, ASPH, ASPM, ASS1, ASXL1, ATAD2, ATF1, ATP10B, ATP11A, ATP11C, ATP13A3, ATP1A1, ATP1B1, ATP2A3, ATP2B4, ATP2C1, ATP5F1C, ATP6V1A, ATP6V1C1, ATP7B, ATP8B1, ATP8B2, ATP9A, ATR, ATRX, AURKA, AUTS2, AVL9, AXIN2, AZGP1, AZIN1, B3GNT5, B3GNT7, BAG2, BAIAP2L1, BARD1, BAZ1A, BCL11A, BCL11B, BCL2, BCL2A1, BCL2L15, BCL6, BCLAF1, BDH1, BEX2, BHLHE40, BHLHE41, BICD1, BID, BIK, BIRC3, BIVM, BKGD, BMP7, BNC2, BOC, BORA, BPNT1, BRCC3, BTG3, BTNL9, BUB1, BUB1B, C12orf57, C15orf40, C1GALT1, C1QA, C1QB, C1R, C1S, C1orf162, C1orf21, C1orf56, C3, C3orf70, C6orf62, C7, C9orf152, C9orf72, CA13, CAB39, CACNA1D, CACYBP, CADM1, CALML4, CAMK1D, CAMK2N1, CAP2, CAPN15, CAPN7, CAPRIN1, CAPZA2, CARNMT1, CASK, CASQ2, CAV1, CAVIN3, CBFA2T2, CBLC, CBR3, CBX2, CBX3, CBX5, CBX6, CCDC183, CCDC186, CCDC47, CCDC6, CCDC69, CCDC80, CCDC88A, CCL19, CCL20, CCNA2, CCNB1, CCNB1IP1, CCNB2, CCND1, CCNE2, CCNJ, CCPG1, CCR7, CCT2, CD209, CD27, CD44, CD47, CD55, CD58, CD74, CD9, CDC14B, CDC16, CDC25A, CDC25B, CDC42, CDC50B, CDC5L, CDC6, CDCA5, CDCA7, CDCA7L, CDH1, CDH17, CDH3, CDHR1, CDK10, CDK12, CDK6, CDK7, CDKN1A, CDKN1C, CDKN2AIP, CDKN3, CDS1, CDT1, CDV3, CDX2, CEACAM1, CEACAM5, CEACAM6, CEBPB, CEBPG, CEL, CEMIP, CENPA, CENPE, CENPH, CENPK, CENPN, CENPU, CENPV, CENPW, CEP152, CEP20, CEP41, CEP43, CEP55, CEP57, CEP78, CERS6, CFAP263, CFAP68, CFD, CFI, CFL2, CFTR, CGREF1, CHCHD7, CHD7, CHDH, CHGA, CHLSN, CHMP4B, CHMP4C, CHN2, CHORDC1, CHPT1, CHRDL1, CHRM3, CHST15, CIBAR1, CILP, CKAP2, CKAP5, CKB, CKS2, CLCA1, CLCC1, CLCN2, CLCN3, CLCN5, CLDN1, CLDN11, CLDN15, CLDN3, CLDND1, CLIC5, CLU, CLYBL, CMAS, CMBL, CMC1, CMTM4, CMTR2, CNN1, CNOT1, CNOT8, CNRIP1, COA1, COBL, COBLL1, COG3, COL11A1, COL12A1, COL14A1, COL1A1, COL6A2, COL6A3, COL9A3, COLEC12, COMMD10, COP1, COQ2, COXFA4L3, CPAP, CPD, CPE, CPNE3, CPSF6, CPXM2, CREB3L1, CREBZF, CRIP1, CRLS1, CRNKL1, CRYAB, CRYL1, CSE1L, CSNK2A1, CSPP1, CSRP1, CSTF1, CSTF3, CTBP1, CTNND1, CTSB, CTSC, CTSD, CTSE, CTSH, CTSV, CTTNBP2, CUL4A, CUL4B, CUX1, CXADR, CXCL1, CXCL10, CXCL12, CXCL14, CXCL3, CXCL5, CXCL8, CXCR4, CXXC5, CYB5B, CYBRD1, CYC1, CYP1B1, CYP2B6, CYP2S1, CYP39A1, CYP4F2, CYP4F3, CYP4X1, DAAM1, DAB2, DACH1, DARS1, DAZAP2, DBN1, DCAF13, DCAF16, DCAF17, DCHS1, DCPH1, DCTD, DCUN1D1, DDA1, DDC, DDHD2, DDIT4, DDR2, DDX21, DDX27, DEFA5, DEFA6, DEPDC1, DEPDC1B, DEPP1, DES, DGAT1, DGAT2, DHCR24, DHCR7, DHFR, DHRS11, DHRS9, DHX30, DIAPH2, DIAPH3, DICER1, DIDO1, DIMT1, DIP2B, DIP2C, DIS3, DKC1, DLAT, DMAC1, DNAAF2, DNAAF9, DNAJA2, DNAJB1, DNAJB9, DNAJC15, DNAJC9, DNTTIP1, DPEP1, DPH3, DPM1, DPT, DPY19L1, DPY19L3, DPYSL2, DPYSL3, DR1, DSCC1, DSG2, DSP, DTL, DUOX2, DUS4L, DUSP16, DUSP4, DYNC2LI1, DYRK2, E2F5, EAF1, EBAG9, EBP, EBPL, ECM2, ECT2, EDEM3, EDN1, EDNRA, EEA1, EEF1AKMT2, EEF1E1, EFEMP1, EFHD2, EFNA1, EFNA3, EFNA4, EFNB2, EGR2, EHF, EIF1AX, EIF2S2, EIF3A, EIF3J, EIF4E, EIF4E2, EIF5, EIF5A, EIF6, ELAVL1, ELF1, ELMOD2, ELN, ELOVL5, ELOVL6, ELOVL7, EML4, ENC1, ENGASE, ENO1, ENO2, ENPP3, ENSA, ENTPD6, EPB41L1, EPB41L2, EPB41L3, EPB41L4B, EPB41L5, EPDR1, EPHB2, EPHB3, EPHX1, EPRS1, EPSTI1, EREG, ERG28, ERI2, ERMP1, ERO1A, ERP27, ESPN, ESRP1, ETFA, ETHE1, ETS2, ETV4, EVPL, EXOC6, EXOSC3, EXPH5, EZH2, EZR, F2RL1, FA2H, FAABTP, FABP4, FABP6, FADS1, FAM107A, FAM107B, FAM110C, FAM117B, FAM13A, FAM171A1, FAM199X, FAM3D, FANCA, FANCD2, FANCF, FANCI, FAR1, FAR2, FARP1, FASN, FBLN1, FBLN5, FBP1, FBXL3, FBXO32, FBXO45, FCGR2B, FDFT1, FDPS, FEN1, FERMT1, FERMT2, FGD6, FGFBP1, FGFR1OP2, FGFR3, FGFRL1, FGGY, FGL2, FHDC1, FHL1, FIGNL1, FKBP11, FKBP1A, FLNA, FLNC, FMOD, FMR1, FNBP1, FNBP4, FNDC3A, FNDC3B, FNIP2, FOCAD, FOSB, FOXA1, FOXA2, FOXF2, FOXM1, FOXN3, FOXQ1, FRAS1, FRY, FRYL, FRZB, FSCN1, FUBP1, FUT4, FXYD3, FXYD6, FYN, FZD6, FZD7, G2E3, G3BP1, G3BP2, GABRE, GAL, GALC, GALE, GALNT3, GALNT6, GALNT7, GART, GAS1, GAS7, GASK1B, GATAD1, GBP2, GCNT1, GCNT3, GDE1, GEM, GFPT1, GGCX, GGH, GGT7, GHITM, GIMAP4, GINS1, GIPC2, GJB1, GK, GLB1L2, GLCE, GLI3, GLIPR1, GLOD4, GLRX, GLS, GMCL1, GMDS, GMFB, GMNN, GNAS, GNB5, GNG11, GNG4, GOLGA8B, GOLIM4, GOLT1A, GORAB, GPA33, GPALPP1, GPATCH4, GPC4, GPD2, GPI, GPNMB, GPR15LG, GPR160, GPR39, GPRASP2, GPRC5A, GPSM2, GPT2, GPX8, GRM8, GRSF1, GRTP1, GSE1, GSN, GSR, GSTP1, GTF2E2, GTF2IRD1, GTF3A, GUCY1A1, GUCY2C, H1-0, H2AC6, H2AJ, H2AX, H2BC12, HACD2, HACD3, HADH, HAPSTR1, HAS2, HBS1L, HELLS, HENMT1, HEPH, HES4, HES6, HEYL, HIBADH, HIC2, HIF1A, HIGD1A, HILPDA, HINT3, HIPK2, HJURP, HK2, HLA-DMB, HLA-F, HMGB1, HMGB3, HMGCR, HMGCS1, HNF4A, HNF4G, HNMT, HNRNPD, HNRNPDL, HNRNPH2, HOMER1, HOOK1, HOXA9, HOXB8, HOXB9, HOXC6, HPRT1, HS6ST2, HSD11B1, HSD17B6, HSDL2, HSP90AA1, HSP90B1, HSPA13, HSPA2, HSPA4, HSPA6, HSPA9, HSPB6, HSPD1, HSPE1, HSPH1, HTRA1, HYCC2, HYOU1, IAH1, ICA1, ICE2, ID1, ID4, IDH2, IDI1, IER5, IFI16, IFITM1, IFRD1, IFT74, IGF1, IGF1R, IGF2BP2, IGF2BP3, IGFBP3, IGFBP4, IGFBP7, IGSF6, IHH, IKZF1, IL10RA, IL17RB, IL17RD, IL1B, IL1R1, IL20RA, IL22RA1, IL2RG, IL6, IL6R, IL6ST, ILDR1, ILF3, IMPA1, IMPA2, INO80D, INSIG1, INTS6, IP6K2, IPO11, IPO5, IPO7, IQGAP2, IQGAP3, IRAG1, IRAK1, IRAK2, IRF2BP2, IRF7, IRS2, ISLR, ISX, ITCH, ITGA2, ITGA6, ITGA7, ITGB1BP1, ITGB6, ITIH5, ITPR3, ITPRID2, ITPRIPL2, ITSN1, IVNS1ABP, IYD, JADE3, JAM2, JAM3, JAZF1, JPH1, JUN, JUP, KALRN, KANK2, KANSL1L, KATNBL1, KBTBD2, KCNH2, KCNJ2, KCNK5, KCNMA1, KCNMB1, KCNMB4, KCNQ1, KCNQ4, KCTD12, KCTD14, KCTD15, KCTD6, KDM1B, KDM3B, KDM7A, KHDC4, KIAA1217, KIF11, KIF13B, KIF21A, KIF23, KIF26A, KIF2A, KIF4A, KIF5B, KIF9, KIFC2, KIN, KIT, KLF3, KLF5, KLHDC10, KLHL23, KLHL6, KMT2C, KMT2E, KNTC1, KPNA1, KPNA2, KPNA3, KPNA4, KRCC1, KRT20, KRT23, KRT8, L3MBTL1, LACC1, LACTB2, LAD1, LAPTM4B, LARP1, LARP1B, LARP4, LARP4B, LARS2, LBR, LCN2, LCP2, LDHB, LDLRAD3, LEFTY1, LGALS1, LGALS3, LGALS4, LGR5, LILRB1, LIMA1, LIMCH1, LIMK2, LIN7C, LIPA, LLPH, LMAN1, LMBR1, LMNB1, LMNB2, LMO7, LMOD1, LNX1, LOXL1, LOXL2, LPAR1, LPAR5, LPCAT2, LPGAT1, LRATD1, LRATD2, LRIF1, LRP11, LRP4, LRP8, LRRC19, LRRC75A, LSM5, LSP1, LSR, LTN1, LY75, LYAR, LYPLA1, LZTFL1, MAB21L2, MACC1, MACF1, MAD2L1, MALT1, MAN1C1, MAN2A1, MANSC1, MAP1B, MAP2K6, MAP4K3, MAP7, MAP7D2, MAPK13, MAPKAP1, MAPKAPK2, MAPRE1, MARCKSL1, MARVELD3, MASTL, MATR3, MAVS, MBNL2, MBOAT2, MCCC2, MCFD2, MCM2, MCM3, MCM4, MCM6, MCM8, MCMBP, MCTP2, MCUR1, MDFIC, MDK, ME2, MECOM, MED1, MED14, MEF2C, MEIS1, MEIS2, MELK, MEST, MET, MEX3D, MFAP4, MFAP5, MFSD6, MGP, MIB1, MICU2, MID1, MIER3, MIMS1, MIMS2, MIS18A, MIS18BP1, MITF, MKKS, MLEC, MLLT3, MLPH, MMP1, MMP12, MMP28, MMP3, MN1, MOB3B, MORF4L2, MPC2, MPEG1, MPP7, MPZL2, MRE11, MROH1, MRPL13, MRPL23, MRPS23, MRPS25, MRPS26, MRPS28, MRPS30, MRPS31, MRPS9, MRS2, MSI2, MSLN, MSR1, MSRB3, MT1G, MT1M, MTARC2, MTDH, MTF2, MTFR1, MTG2, MTHFD2L, MTMR2, MTRF1, MUC12, MUC13, MUC17, MUC2, MUC20, MUC4, MX1, MXD1, MYADM, MYB, MYC, MYEOV, MYH11, MYL9, MYLK, MYO1A, MYO1D, MYO5A, MYO5B, MYO5C, MYO6, MYOCD, MYRF, MYRIP, MZT1, NAA15, NAA25, NAA50, NABP1, NADSYN1, NAMPT, NANS, NAP1L1, NBEAL2, NBN, NCAPD2, NCAPD3, NCAPG, NCAPG2, NCBP1, NCBP2, NCF2, NCK1, NCKAP1L, NCOA2, NCOA5, NCOA7, NCOR1, NDC1, NDE1, NDFIP2, NDN, NDRG3, NDUFAF4, NDUFS1, NEBL, NEK2, NEK3, NEK4, NELFCD, NEU1, NEURL1B, NEXN, NFAT5, NFE2L2, NFE2L3, NFIC, NFKBIA, NFKBIZ, NGEF, NHSL1, NIBAN1, NIFK, NIP7, NIPAL2, NKAP, NKD2, NKX2-3, NLN, NNT, NOL4L, NOLC1, NONO, NOX1, NPC1, NPM3, NPTX2, NQO1, NR1D2, NR1I2, NR3C1, NR3C2, NRARP, NRAS, NSMCE4A, NTAQ1, NTRK2, NUBPL, NUDT15, NUDT21, NUDT3, NUDT4, NUDT7, NUFIP1, NUP160, NUP210, NUP62, NUP62CL, NUP88, NUP98, NUSAP1, NXN, NXPE1, NXPE4, NXT1, OAS1, OGT, OPA1, OSBPL3, OSBPL8, OSER1, OSGEPL1, OSMR, OTUD6B, OTULINL, OXR1, P4HB, PA2G4, PABPC1L, PAICS, PAIP1, PAK1, PAK2, PALD1, PALLD, PAN3, PANK1, PAPOLA, PARD6B, PARP14, PARP9, PARPBP, PARVB, PATJ, PATL1, PAWR, PAXIP1, PBLD, PBX1, PCBD1, PCBP2, PCID2, PCK1, PCLO, PCMTD2, PCNA, PCSK9, PCYOX1, PDCD2, PDCD6, PDE4D, PDE7A, PDGFC, PDK1, PDK3, PDK4, PDLIM3, PDLIM4, PDP1, PDS5B, PDSS1, PDZD8, PDZRN3, PER1, PERP, PEX1, PEX3, PF4, PFKFB2, PFKFB3, PGGT1B, PGK1, PGM2, PGRMC1, PHACTR2, PHACTR4, PHB1, PHF20, PHF20L1, PHGDH, PHKB, PHLDB2, PHOSPHO2, PHYH, PI15, PI3, PIBF1, PIGW, PIGZ, PIK3C2A, PIP5K1B, PITX2, PIWIL4, PKP2, PLA2G2A, PLAAT4, PLAGL1, PLAGL2, PLAU, PLAUR, PLBD1, PLCB1, PLCB4, PLCG2, PLEK2, PLEKHA2, PLEKHA5, PLEKHB1, PLEKHB2, PLEKHF2, PLEKHO1, PLGRKT, PLK1, PLK4, PLLP, PLN, PLOD2, PLOD3, PLPP1, PLPP5, PLPP6, PLRG1, PLS1, PLSCR1, PM20D2, PMEPA1, PNKD, PNMA2, PNPLA4, POC1B, POF1B, POFUT1, POGK, POLE2, POLQ, POLR1D, POLR1F, POMP, PON2, POSTN, PPARA, PPAT, PPIA, PPIF, PPIL1, PPM1H, PPP1R11, PPP1R14C, PPP1R14D, PPP1R16A, PPP1R2, PPP1R3D, PPP1R9A, PRAP1, PRC1, PRDM1, PRDX5, PRELID3B, PRELP, PREPL, PRICKLE1, PRKCI, PRKX, PRLR, PRMT3, PRMT5, PRMT6, PROCR, PROM1, PROSER1, PROX1, PRP4K, PRPF38B, PRPF39, PRPF4, PRPS2, PRR15, PRR5L, PRRG1, PRSS23, PRSS3, PRSS8, PRUNE2, PRXL2A, PSAT1, PSEN1, PSIP1, PSMD12, PSME3, PSMF1, PSMG1, PTBP3, PTCD3, PTGS2, PTMS, PTN, PTP4A1, PTP4A3, PTPN11, PTPN12, PTPRA, PTPRB, PTPRD, PTPRE, PTPRF, PTPRO, PTPRR, PTTG1, PUDP, PURB, PUS1, PUS7, PWWP2B, PXYLP1, PYGB, QDPR, QKI, QPCT, QPRT, RAB11FIP1, RAB11FIP2, RAB11FIP4, RAB22A, RAB23, RAB25, RAB27B, RAB40B, RAB5IF, RABGAP1L, RACGAP1, RAD18, RAD21, RAI14, RAI2, RALA, RALGAPA1, RALGAPA2, RALGAPB, RALY, RAMP1, RAN, RANBP2, RANBP9, RAP1GAP, RAP2A, RAP2C, RAPGEF5, RAPH1, RARRES1, RASEF, RASGRF2, RASSF4, RB1, RBBP4, RBBP6, RBCK1, RBM15, RBM22, RBM26, RBM39, RBM41, RBM47, RBMS3, RBMX, RBPMS, RCAN2, RCBTB1, RCOR1, RDH10, RDH11, RECQL, REG4, REPIN1, REPS2, RETNLB, RETREG1, RFC4, RGMA, RGMB, RHEB, RHOA, RHOB, RHOJ, RHOQ, RHPN2, RIDA, RIN2, RMND5A, RNASE1, RNF114, RNF128, RNF144B, RNF146, RNF186, RNF19B, RNF43, RNF6, RNLS, ROMO1, RPA3, RPAP3, RPE, RPL13, RPL22L1, RPL31, RPL37, RPS11, RPS21, RPS24, RPS6KA3, RRAS2, RRBP1, RRM1, RRM2, RSL1D1, RSPRY1, RTL8A, RUBCNL, RUVBL2, S100A11, S100A6, S100P, SACK1H, SAMD12, SAMD5, SAMD9, SAMD9L, SAP18, SAP30, SAPCD2, SAR1A, SATB2, SBF2, SBSPON, SCARB1, SCD, SCIN, SCML1, SCPEP1, SCRN1, SCRN3, SDC1, SDR16C5, SEC23B, SEH1L, SEL1L, SEMA5A, SEMA6D, SEPTIN9, SERBP1, SERINC2, SERINC3, SERP2, SERPINB1, SERPINE1, SERPINF1, SERPING1, SESN1, SETBP1, SETD6, SFN, SFPQ, SFR1, SFRP1, SFRP2, SFRP4, SFXN4, SGO2, SGPP2, SH3BGRL2, SH3BP4, SH3KBP1, SH3RF1, SHH, SIAE, SIGLEC1, SIGMAR1, SIM2, SINHCAF, SKA2, SKA3, SKAP2, SLBP, SLC11A2, SLC12A2, SLC16A1, SLC16A14, SLC16A9, SLC17A9, SLC19A2, SLC1A4, SLC22A3, SLC22A5, SLC25A13, SLC25A36, SLC25A43, SLC25A46, SLC26A2, SLC26A3, SLC2A1, SLC30A1, SLC30A5, SLC35A3, SLC35D3, SLC38A1, SLC39A10, SLC39A6, SLC39A8, SLC44A1, SLC52A3, SLC5A1, SLC5A3, SLC5A6, SLC6A14, SLC6A6, SLC7A1, SLC7A11, SLC7A6, SLC7A8, SLCO3A1, SLCO4A1, SLF1, SLIRP, SLIT2, SLIT3, SLPI, SMAD5, SMAGP, SMARCA1, SMC1A, SMC2, SMC3, SMC4, SMG1, SMYD2, SMYD3, SNRPA1, SNRPB, SNRPF, SNTB1, SNX10, SNX5, SOD2, SORBS1, SORBS2, SORL1, SOX4, SOX9, SP110, SPAG1, SPAG16, SPAG5, SPATA13, SPATA2, SPIN1, SPIN4, SPINK1, SPINK4, SPIRE2, SPON1, SPRED1, SPRED2, SPTBN1, SPTLC1, SPTLC2, SPTSSA, SQLE, SQOR, SQSTM1, SRD5A1, SRGN, SRI, SRPK1, SRPX, SRPX2, SRRM2, SRSF1, SRSF11, SRSF3, SRSF6, SSBP2, SSPN, SSR1, SSR3, SSX2IP, ST13, ST6GAL1, ST6GALNAC1, ST7, STAG2, STAMBPL1, STAT1, STC2, STEAP1, STEAP3, STIL, STING1, STK24, STK35, STK39, STMN3, STRBP, STT3A, STT3B, STX16, STX2, STX3, SUB1, SUCLA2, SUDS3, SUPT16H, SUPT20H, SUPT7L, SVIL, SYBU, SYK, SYNCRIP, SYNJ2, SYNM, SYNPO2, SYTL2, TAF15, TAF1D, TAF9B, TAGLN, TAGLN2, TANC2, TAOK1, TAP1, TAP2, TBC1D4, TBC1D8B, TCEAL9, TCERG1, TCF12, TCF7L2, TCFL5, TCP1, TDP2, TENT2, TESC, TFAM, TFAP2A, TFB2M, TFCP2L1, TFDP1, TFF3, TFRC, TGFB3, TGFBI, TGFBR3, TGM2, TGOLN2, TGS1, THBD, THBS4, THEM6, TIGD1, TINAG, TJP3, TK1, TLCD4, TLN1, TM4SF1, TM9SF2, TM9SF3, TMC4, TMC5, TMC8, TMCC1, TMED2, TMED4, TMED5, TMEM106B, TMEM106C, TMEM123, TMEM135, TMEM144, TMEM14B, TMEM168, TMEM176A, TMEM176B, TMEM200A, TMEM230, TMEM267, TMEM33, TMEM41B, TMEM43, TMEM45B, TMEM47, TMEM54, TMEM63A, TMEM68, TMEM69, TMEM97, TMF1, TMPO, TMPRSS2, TMPRSS4, TMT1A, TMTC1, TMTC4, TMX4, TNFAIP3, TNFAIP6, TNFAIP8, TNNC2, TNS1, TOB1, TOM1L1, TOMM34, TOMM70, TOP1, TOP2A, TOPORS, TOX3, TP53, TP53RK, TPBG, TPD52, TPD52L1, TPM1, TPP2, TPX2, TRAF5, TRAK1, TRAM1, TRAPPC2, TRIB1, TRIB2, TRIB3, TRIM2, TRIM22, TRIM24, TRIM31, TRIP13, TRIQK, TRMT6, TRNT1, TRPM6, TSC22D1, TSC22D3, TSHZ3, TSLIG3B, TSN, TSPAN12, TSPAN13, TSPAN2, TSPAN5, TSPAN6, TSPYL4, TTC3, TTF2, TUBB2A, TUBB6, TUBG1, TUFT1, TWF1, TXLNG, TXN, TXNDC16, UBA6, UBE2C, UBE2E2, UBE2G1, UBE2H, UBE2Q2, UBE2Z, UBE3A, UBR5, UBXN4, UCHL3, UCHL5, UEVLD, UFL1, UFM1, UGCG, UGGT2, UHRF1, UNC5CL, UPF3A, UPF3B, UQCC1, URI1, USH1C, USP1, USP38, USP6NL, USPL1, UTP25, UTP4, VAMP3, VANGL1, VAV3, VEGFA, VIL1, VIM, VIP, VPS13A, VPS13B, VSIG2, VSNL1, VWA8, WBP4, WDR36, WDR4, WDR43, WDR77, WDR90, WEE1, WNT5A, WWP1, WWTR1, XAF1, XIAP, XK, XPO7, YAE1, YAP1, YBX1, YKT6, YME1L1, YTHDF1, YWHAB, YWHAE, YWHAZ, ZBED4, ZBTB10, ZBTB38, ZBTB4, ZBTB44, ZC3H12A, ZC3H13, ZC3HAV1L, ZCCHC24, ZDHHC2, ZDHHC23, ZDHHC3, ZDHHC9, ZEB1, ZFAND1, ZFAND2A, ZFAND6, ZFPM2, ZFR, ZKSCAN1, ZMAT3, ZMYM2, ZNF185, ZNF195, ZNF207, ZNF239, ZNF260, ZNF267, ZNF275, ZNF318, ZNF423, ZNF503, ZNF518A, ZNF521, ZNF532, ZNF559, ZNF614, ZNF639, ZNF644, ZNF697, ZNF703, ZNF814, ZNF823, ZNRF3, ZSCAN18, ZWINT, ZYG11B
